Source: Rummagene, which extracts columns of genes from supplementary tables. Genes are given as human symbols even where the study used another organism, and not in the table's order.

Genes (6): ANGPTL4, CDH5, GAPDH, MMP2, MMP9, VEGFA
Column: 13048_2022_Article_1060.nxml--Gene_name
Caption: a 7500 real-time PCR system (AB Applied Biosystems, Germany) and was determined by the **2**  Primers used for qRT-PCRGAPDHANGPTL4CDH5MMP2MMP9VEGFA

Genes (84): ACKR3, ADAM12, ADAMTS2, ALKAL2, ANGPTL4, AOC3, BGN, C1QTNF5, C1QTNF6, CALML5, CD300LB, CDH5, CEBPA, CFD, CHGB, CILP, CILP2, COL11A1, COL5A1, COL8A2, COLEC12, COMP, COPZ2, CPE, CPM, CREB3L1, CRISPLD2, CTHRC1, DGAT2, DPT, ECEL1, ECM1, EPYC, F2R, FABP5, FAP, FBLN2, FBP1, FN1, FNDC1, GATA4, GDF6, GJB2, GREM1, HTR3A, ISM1, ITGA11, KCNIP2, KIF26B, KLHDC8A, LEFTY2, LOX, LOXL1, LOXL2, LPL, LRRC15, LSP1, MFAP2, MGLL, MMP9, MOXD1, NPC1L1, NPNT, NR4A2, P4HA3, PCOLCE, PIGR, PPP1R1A, SAA1, SCGB2A1, SCUBE1, SFRP2, SIGLEC11, SLC19A3, SLC37A2, SORBS1, STAR, TENM3, TGFB3, TGFBI, THBS4, TMEM119, TNC, WIPF3
Column: 13048_2022_1060_MOESM4_ESM.xlsx-Sheet1-significantly_up-_and_down-regulated_genes_between_matched_metastatic_foci_and_the_primary_foci_of_ovarian_cancer_patients
Caption: Additional file 4

Genes (178): ACSL5, AHNAK, AHR, AMIGO2, AMMECR1L, ANGPTL2, ANKRD1, APOBEC3F, ARHGAP28, ARNT2, ATP6V0A4, AVL9, B3GNT5, BHLHE40, BIVM-ERCC5, BLACAT1, BNC2, BZW1, C1S, C4A, C4B, CARD14, CARD16, CASP4, CCDC68, CCL26, CCL5, CCSAP, CDH5, CEMIP2, CFB, CHRNA9, CHST11, CLCA2, COL5A3, CPM, CRIM1, CTSS, DCP2, DISC1, DMD, DNAL1, DPYD, DUSP4, DUSP6, EPAS1, EPGN, ETFBKMT, ETV5, FAP, FOSL1, GFPT1, GLTP, GOLT1B, GRAMD1B, GRAMD2B, HAPSTR1, HLX, HRH1, HSPA12A, ICAM1, IGSF1, IL4R, IL6, IL7R, IRAK2, KCNJ12, KRT17, KRT9, LGSN, LMLN, LMO7, LRATD2, LRP11, LTB4R, LYN, MAPK1IP1L, MBP, MCTP2, ME2, MINAR1, MIS12, MMD, MMP7, MUC13, NABP1, NAT1, NBPF6, NCF2, NFKBIZ, NIPAL1, NMNAT2, NPAS2, NPC1, OASL, OSMR, PAX9, PCMTD1, PCSK1, PDP1, PDZD2, PEAR1, PHLDA1, PHLDB2, PLEKHG1, PLPP3, PMAIP1, POMK, PPEF1, PRKAR2A, PROS1, PXK, RAPH1, RASSF5, RBMS3, REEP3, RERG, RTL9, RUNX2, SAA1, SAT1, SCHIP1, SECTM1, SERPINB3, SERPINE2, SERTAD4, SFMBT2, SH3RF3, SH3TC2, SLC12A8, SLFN5, SOCS3, SOCS6, SPCS3, SPIN1, SPRED2, SPRY2, SPRY4, SQOR, ST6GAL1, STAMBPL1, STEAP4, STS, STX11, SYNE3, TCIM, TFPI, TGFA, TGIF1, TGM2, THBS1, THSD4, TIGD1, TIPARP, TLR6, TMED7-TICAM2, TMEM230, TMEM239, TMEM33, TMEM81, TMEM9B, TMTC1, TNFRSF21, TOMM6, TPBG, TPM4, TRABD2B, TXK, UBASH3B, UGT1A7, UNC13A, WFDC1, ZKSCAN1, ZNF26, ZNF532, ZNF564, ZNF704, ZNRF3
Column: 13048_2022_1060_MOESM3_ESM.xlsx-All-gene_id
Caption: Additional file 3

Genes (179): ACSL5, AHNAK, AHR, AMIGO2, AMMECR1L, ANGPTL2, ANKRD1, APOBEC3F, ARHGAP28, ARNT2, ATP6V0A4, AVL9, B3GNT5, BHLHE40, BIVM-ERCC5, BLACAT1, BNC2, BZW1, C1S, C4A, C4B, CARD14, CARD16, CASP4, CCDC68, CCL26, CCL5, CCSAP, CDH5, CEMIP2, CFB, CHRNA9, CHST11, CLCA2, COL5A3, CPM, CRIM1, CTSS, DCP2, DISC1, DMD, DNAL1, DPYD, DUSP4, DUSP6, EPAS1, EPGN, ETFBKMT, ETV5, FAP, FOSL1, GFPT1, GLTP, GOLT1B, GRAMD1B, GRAMD2B, HAPSTR1, HLX, HRH1, HSPA12A, ICAM1, IGSF1, IL4R, IL6, IL7R, IRAK2, KCNJ12, KRT17, KRT9, LGSN, LMLN, LMO7, LRATD2, LRP11, LTB4R, LYN, MAPK1IP1L, MBP, MCTP2, ME2, MINAR1, MIS12, MMD, MMP7, MUC13, MYO18A, NABP1, NAT1, NBPF6, NCF2, NFKBIZ, NIPAL1, NMNAT2, NPAS2, NPC1, OASL, OSMR, PAX9, PCMTD1, PCSK1, PDP1, PDZD2, PEAR1, PHLDA1, PHLDB2, PLEKHG1, PLPP3, PMAIP1, POMK, PPEF1, PRKAR2A, PROS1, PXK, RAPH1, RASSF5, RBMS3, REEP3, RERG, RTL9, RUNX2, SAA1, SAT1, SCHIP1, SECTM1, SERPINB3, SERPINE2, SERTAD4, SFMBT2, SH3RF3, SH3TC2, SLC12A8, SLFN5, SOCS3, SOCS6, SPCS3, SPIN1, SPRED2, SPRY2, SPRY4, SQOR, ST6GAL1, STAMBPL1, STEAP4, STS, STX11, SYNE3, TCIM, TFPI, TGFA, TGIF1, TGM2, THBS1, THSD4, TIGD1, TIPARP, TLR6, TMED7-TICAM2, TMEM230, TMEM239, TMEM33, TMEM81, TMEM9B, TMTC1, TNFRSF21, TOMM6, TPBG, TPM4, TRABD2B, TXK, UBASH3B, UGT1A7, UNC13A, WFDC1, ZKSCAN1, ZNF26, ZNF532, ZNF564, ZNF704, ZNRF3
Column: 13048_2022_1060_MOESM3_ESM.xlsx-All-gene_name
Caption: Additional file 3

Genes (12): AHR, ANGPTL2, CCL5, CDH5, CEMIP2, EPAS1, EPGN, FAP, SPRY2, TGFA, THBS1, TIPARP
Column: 13048_2022_1060_MOESM3_ESM.xlsx-angiogenesis-related_down-gene_id; 13048_2022_1060_MOESM3_ESM.xlsx-angiogenesis-related_down-gene_name
Caption: Additional file 3

Paper: PMC9749186
